Paper: PMC10167099
Source: Rummagene, which extracts columns of genes from supplementary tables. Genes are given as human symbols even where the study used another organism, and not in the table's order.

Column: 431_2022_Article_4779.nxml--Mutant_gene
Caption: we performed eQLT analysis for gene mutations with P < 0.01 and found that 2**4**  Twenty-four mutation-affected genes identified by eQLT analysisTMEM17CTD-2521M24.6DYRK4KLHDC4AC007362.3CNIH2CTSFSFI1NGDNIFNAR1PLD4F8A1PRELID1TMX4RP11-510M2.2STRCP1ICAM3SNRNP70WWC3DNM1P51BIVMLIFRCASP1P2SMG8
Genes (18): NGDN CTSF S1PR5 TMLHE IFNAR1 MFAP1 TMEM17 SNRNP70 KLHDC4 TMX4 SMG8 ZNF19 DRG1 AHNAK2 DYRK4 LIFR MVB12A CLDN34

Column: 431_2022_Article_4779.nxml--GTEx_related_gene
Genes (18): SMG8 PRELID1 IFNAR1 PLD4 TMX4 LIFR SFI1 TMEM17 CNIH2 WWC3 F8A1 NGDN BIVM SNRNP70 CTSF KLHDC4 DYRK4 ICAM3

Column: 431_2022_4779_MOESM2_ESM.docx-0-gene
Caption: genes that have been studied for the relationship between SNP and BPD. There are 1**2**  Supplementary file2 (DOCX 17 KB)
Genes (5): CD44 IL6 EGFR SERPINE1 MMP9

Column: 431_2022_4779_MOESM1_ESM.xlsx-现报道与BPD相关-gene
Caption: genes that have been studied for the relationship between SNP and BPD. There are **1**  Supplementary file1 (XLSX 25 KB)
Genes (40): KITLG ABCA3 TRPC6 TLR4 MTHFR NFKBIA IL6 MMP2 ADORA1 TBX4 DDAH1 IL1RN IL18RAP MMP9 FGFR2 SERPINE1 SLC18A1 IL18R1 AGTR1 VDR FGFR4 NOTCH3 ELANE IMPA2 SELE F5 SOD2 ACE SELL CPS1 NOS2 LBP GSTP1 EGFR GSTM1 MBL2 MMP16 CD44 F7 CYP1A2
